Source: Rummagene, which extracts columns of genes from supplementary tables. Genes are given as human symbols even where the study used another organism, and not in the table's order.

Genes (170): APC, APC2, APCDD1, APCDD1L, AXIN1, AXIN2, BAMBI, BTRC, CACYBP, CAMK2A, CAMK2B, CAMK2D, CAMK2G, CBY1, CCDC88C, CCN4, CCND1, CCND2, CCND3, CER1, CHD8, CREBBP, CSNK1A1, CSNK1A1L, CSNK1E, CSNK2A1, CSNK2A2, CSNK2A3, CSNK2B, CTBP1, CTBP2, CTNNB1, CTNNBIP1, CTNND2, CUL1, CXXC4, DAAM1, DAAM2, DKK1, DKK2, DKK4, DVL1, DVL2, DVL3, EP300, FBXW11, FOSL1, FRAT1, FRAT2, FRZB, FZD1, FZD10, FZD2, FZD3, FZD4, FZD5, FZD6, FZD7, FZD8, FZD9, GPC4, GSK3B, INVS, JUN, LEF1, LGR4, LGR5, LGR6, LRP5, LRP6, MAP3K7, MAPK10, MAPK8, MAPK9, MMP7, MYC, NFATC1, NFATC2, NFATC3, NFATC4, NKD1, NKD2, NLK, NOTUM, PLCB1, PLCB2, PLCB3, PLCB4, PORCN, PPARD, PPP3CA, PPP3CB, PPP3CC, PPP3R1, PPP3R2, PRICKLE1, PRICKLE2, PRICKLE3, PRICKLE4, PRKACA, PRKACB, PRKACG, PRKCA, PRKCB, PRKCG, PSEN1, RAC1, RAC2, RAC3, RBX1, RHOA, RNF43, ROCK2, ROR1, ROR2, RSPO1, RSPO2, RSPO3, RSPO4, RUVBL1, RYK, SENP2, SERPINF1, SFRP1, SFRP2, SFRP4, SFRP5, SIAH1, SKP1, SMAD3, SMAD4, SOST, SOX17, TBL1X, TBL1XR1, TBL1Y, TCF7, TCF7L1, TCF7L2, TLE1, TLE2, TLE3, TLE4, TLE6, TLE7, TP53, TPTEP2-CSNK1E, VANGL1, VANGL2, WIF1, WNT1, WNT10A, WNT10B, WNT11, WNT16, WNT2, WNT2B, WNT3, WNT3A, WNT4, WNT5A, WNT5B, WNT6, WNT7A, WNT7B, WNT8A, WNT8B, WNT9A, WNT9B, ZNRF3
Column: Table2.xls-Table_S1-Unnamed_1

Genes (112): ADAM10, ANP32E, ANXA2, ANXA5, AP2M1, ARL8B, ARPC2, ARPP19, ATP1B1, ATP2B1, ATP5F1C, ATP6V0E1, B2M, BCAP29, BNIP3L, C1S, C5orf15, CAPZA1, CAV1, CCN2, CEACAM6, CHMP2B, CLINT1, CNIH4, COMMD3, CSNK1A1, CSRP2, CTSB, DAD1, DDX60, DPYD, DPYSL2, ELK3, EMC3, EMC7, EMP1, EMP3, EPRS1, GBP1, GCNT3, GDI2, HIF1A, HLA-DRB1, HNRNPC, HSPA8, IFI27, IL6ST, IQGAP1, LAMB1, LAMC1, LCP2, LGALS1, LSM3, MACF1, MBD4, MFAP1, MON2, MORF4L2, MRPS14, MYL12B, MYL6, NCOA4, NDUFV2, NEDD8, NOP10, NPTN, NXN, OPTN, ORMDL2, PALLD, PAM, PDGFC, PDIA6, PDLIM5, PELI1, PLA2G4A, PLEKHB2, PLS1, PMP22, POSTN, PPIC, PRKAR1A, PRNP, PSMD4, PXDN, RASSF2, RBM34, RBX1, RIN2, RO60, RPL36AL, SC5D, SDCBP, SEC24A, SEC62, SELENOT, SERF2, SGCB, SNRK, SNRPE, SPARC, SPG21, SRP14, SUMO2, SVIL, TAGLN2, TCF4, TM4SF1, TOMM7, VAPA, VDAC3, YME1L1
Column: Table2.xls-Table_S2-Serrated_carcinoma_associated_reference_genesets

Genes (83): ACVR1B, ADD1, AKAP17A, ALDH7A1, APBB3, ARHGAP8, ASXL1, ATN1, ATP7B, BRD1, CCDC9, CCNJ, CDK16, CDK5RAP3, CLCN7, CPNE1, DDX11, DLGAP4, ECHDC2, ELMO2, ENGASE, EPHB2, ERAL1, ERBB3, ETS2, F8A1, FBXO46, FMR1, GABRE, GFOD1, GRINA, GTF2IRD1, HGH1, HOXB5, HUWE1, INPP5D, KATNB1, KDM5C, KHSRP, LRP6, MED12, MED14, MPHOSPH8, MTA1, NEK3, NFATC2IP, NIPSNAP3B, NPEPPS, NPIPA1, NPIPB3, OGT, PABPN1, PCMTD2, PEX5, PHF8, PHKB, PIGL, PROSER1, PRRC2A, PTCH1, RAB15, RCBTB1, REPIN1, RPL18, RPL37A, SCAF4, SFPQ, SH2B1, SIN3B, SLC26A6, SMARCC2, SPOP, SRRM2, STX16, STX3, TNPO2, TRIM31, UPF3A, ZFP36L1, ZNF263, ZNF518A, ZNF652, ZP3
Column: Table2.xls-Table_S2-Unnamed_1

Genes (19): ARID3A, ASCL2, ATOH8, AXIN2, CD44, CDX2, CLDN2, EPHB2, FOXQ1, GATA6, MSX2, RNF43, SMARCA4, SOX4, STAT1, STAT3, TCF7, TEAD2, TGFBI
Column: Table2.xls-Table_S2-Unnamed_2

Genes (25): AHR, ANXA1, AQP3, ATF3, FOSL2, FSCN1, GSDMB, GSDMD, IL18, IRF7, KLF4, MDK, MSLN, MUC17, MUC5AC, PDX1, REG4, RELB, RXRA, S100P, SMAD3, STAT6, TACSTD2, TFF2, VDR
Column: Table2.xls-Table_S2-Unnamed_3

Genes (70): ADAM9, AGRN, ANKRD36C, ANXA1, AOPEP, AQP3, ATL3, ATP1B1, BNIP3L, C4BPB, CA9, CCN1, CD55, CDC42EP1, CDKN2A, CFD, CLU, COL16A1, COXFA4L2, CTNNBIP1, DEPP1, DNAJC10, DPYSL2, DUSP4, EGLN3, EPS8L1, F3, FUT8, GFUS, IFI16, IFI6, KDELR3, KLK11, KRT7, LIPG, LPIN1, LYZ, ME1, MMP7, MUC17, MUC5AC, MYOF, PFKP, PLAAT4, PMP22, PPP6R1, PRSS2, RAB15, RAMP1, RASL11A, REG3A, RGS10, RGS2, S100A13, S100P, SDR16C5, SERPINB5, SEZ6L2, STIM2, SYTL1, TFF1, TFF2, TM4SF4, TMEM92, TNFRSF10B, TPGS1, TRIM29, TVP23B, TYMP, WARS1
Column: Table2.xls-Table_S2-Unnamed_4

Genes (54): A1CF, AIFM3, AKAP1, AQP8, ARSL, ATP10B, CA4, CDHR1, CDX2, CEACAM7, CEBPA, CFTR, CHP2, CKB, DDC, ESPN, FABP1, FCGRT, GJB1, GPR15LG, HNF4A, ID1, KLC4, MAPK13, MAVS, MEP1A, MOGAT3, MS4A12, NOX1, NUAK2, NXPE4, PCSK1N, PHYH, PID1, PKIG, PM20D2, PPP1R14D, RETREG1, SATB2, SELENOP, SEMA5A, SHD, SLC26A2, SLC26A3, SLC39A5, SMAP1, SPINK1, ST6GAL1, TFCP2L1, THBS1, TLE2, UGT2A3, VAV3, ZBTB10
Column: Table2.xls-Table_S2-Unnamed_5

Genes (50): ADAMTSL2, AKR1C4, BAMBI, BEST3, BMP4, C17orf78, CADPS, CALML3, CST4, DEFA5, DKK1, DKK4, DSG3, EDAR, FGF20, FGF3, HEPHL1, HOXB8, IGFL1, IGFL4, INHBB, KLK12, KLK6, KLK7, KLK8, KRT16, KRT17, KRT31, KRT5, KRT6A, KRT83, LEMD1, LGALS7, LGR6, MSLN, MSX2, MUCL1, MYH7B, NMU, NPC1L1, OBP2B, ODAM, PRSS1, REG3A, SFTA2, SP5, SPRR1A, SPRR1B, SPRR3, TACSTD2
Column: Table2.xls-Table_S4-Five_CRC_subtypes_signature_genes

Genes (33): ALDH3B2, AXIN2, CARD14, CELSR3, CFAP92, CRIPTO3, CXCL1, CXCL17, CXCL2, CXCL3, DMRTA2, DUOXA2, EN2, FABP6, GPT2, GRIN2B, IQGAP3, KRTAP5-1, LCN2, LHFPL7, MAT1A, MYBL2, PADI3, PSAT1, RNF183, RNF43, S100P, SAPCD2, SHH, SOX1, TRIB3, WDR62, XKRX
Column: Table2.xls-Table_S4-Unnamed_1

Genes (49): ABCA12, ALOXE3, AMH, ANXA10, AQP5, CATSPERZ, CLDN18, CLEC5A, CXCL10, CXCL8, CXCL9, DNAAF3, DUSP4, FOXD1, FSCN1, GABRP, HOXC6, IGF2BP3, IGFL2, IL1RN, KIAA1549L, KRT7, MMP1, MUC6, MUCL3, NXF3, NXPH4, PAX9, PIWIL1, PNPLA3, REG4, SEMG1, SERPINB2, SERPINB5, SLC26A9, SPHK1, TFAP2A, TNFSF9, TNNT1, TREM1, TRIM7, TRIM72, TRNP1, ULBP2, UNC5A, VNN1, WNT7B, ZIC2, ZIC5
Column: Table2.xls-Table_S4-Unnamed_2; Table2.xls-Table_S5-SCC_signature_genes

Genes (40): ADAM12, ADAMTS12, ADAMTS2, ANOS1, BGN, C6orf15, CACNG4, CNIH3, COL10A1, COL11A1, COL8A1, COMP, CORIN, CST2, CTHRC1, DCSTAMP, DIO2, DKK2, EPYC, FAP, GRM8, GRP, INHBA, ITGA11, ITGBL1, LRRC15, MATN3, MMP11, NOX4, OLR1, P4HA3, PLPP4, SFRP4, SHISA2, SLC35D3, SULF1, THBS2, TWIST1, WNT11, WNT2
Column: Table2.xls-Table_S4-Unnamed_3

Genes (48): ABCC2, ASCL2, ASGR1, B4GALNT4, CAMKV, CKMT2, COL9A3, CPN1, CPNE7, CYP2W1, DACH1, DRD2, DUSP15, ELF5, EVA1A, F7, FAM3B, FZD10, GAS2, GDPD5, GPR143, GRPR, HCAR1, HOGA1, ISM2, LARGE2, MAP7D2, MME, MYBPHL, NKD2, NR0B2, PABPC1L, PAH, PTK7, R3HDML, RASL10B, RIPPLY3, RUBCNL, SERPINA10, SERPINA7, SLC30A2, SLC38A3, SMTNL2, SPACA3, SPATA25, STRA6, TSPEAR, WIF1
Column: Table2.xls-Table_S4-Unnamed_4

Genes (14): AQP5, DUSP4, FSCN1, IGFL2, IL1RN, KRT7, MUC6, NXPH4, REG4, SERPINB5, TFAP2A, TNNT1, TRNP1, ULBP2
Column: Table2.xls-Table_S5-Unnamed_1

Paper: PMC12066562
